Paper: PMC11458588
Gene lists read by software from the paper's tables and supplementary files (Rummagene). Names were converted to human gene symbols, whatever the organism studied; row order is not kept.

Column: 41598_2024_74138_MOESM1_ESM.docx-0-Genes
Genes (5): B2M TP53 XRCC4 XRCC5 XRCC6
